Paper: PMC7765442
Gene lists read by software from the paper's tables and supplementary files (Rummagene). Names were converted to human gene symbols, whatever the organism studied; row order is not kept.

Column: ijms-21-09540.nxml--Unnamed_2
Caption: 16 (CXCL16), Ras-related C3 botulinum toxin substrate 3 (RAC3), and tyrosine-protein kinase Lyn (LYN) (**Table 3**)  Top-10 most significant SOMAmers associated with τPCr, an inverse measure of mitochondrial oxidative capacity, adjusting for age, sex, and amount of phosphocreatine depletion (Model 1); top-10 most significant SOMAmers associated with τPCr adjusting for age, sex, phosphocreatine depletion, BMI, and race (Model 2)TargetESAMIGFBP-3CNTN2P-SelectinFYNPERLDERMCXCL16, solubleRAC3LYNKallikrein 11FSTL3CATFIGFBP-6
Genes (8): CNTN2, ESAM, FSTL3, FYN, IGFBP3, IGFBP6, LYN, RAC3
